Paper: PMC9358880
Gene lists read by software from the paper's tables and supplementary files (Rummagene). Names were converted to human gene symbols, whatever the organism studied; row order is not kept.

Column: 13075_2022_2882_MOESM9_ESM.xlsx-Add_File_9-RT-qPCR_Analysis; 13075_2022_2882_MOESM9_ESM.xlsx-Add_File_9-Unnamed_44; 13075_2022_2882_MOESM4_ESM.xlsx-Add_File_4-Gene
Caption: DMR in Tc28a2 chondrocytes upon target gene expression. Tc28a2 cells are heterozygous TC at rs11**7**  Additional file 9: Supplementary Table 7. Data from the dCas9-TET1 experiment. P-values calculated using multiple paired t-tests with Holm-Šídák approach to account for multiple comparisons
Genes (5): FGFR3, FAM53A, TACC3, TMEM129, SLBP
